Source: Rummagene, which extracts columns of genes from supplementary tables. Genes are given as human symbols even where the study used another organism, and not in the table's order.

Genes (42): MORN4, ZSWIM8, TMOD4, GABPB2, B4GALNT2, KCNJ5, NPPC, PI4K2A, SYNPO2L, MARVELD1, SNF8, GIP, ZSCAN4, CERS2, USP54, NDST2, SFRP5, TIPE2, ARHGAP32, MINDY1, VPS72, PIP5K1A, LYSMD1, CDC42SE1, ANXA9, ZFYVE27, GPT, HOGA1, BNIPL, MYOZ1, POFUT4, AVPI1, SETDB1, SEC24C, CAMK2G, PPP1R16A, CHCHD1, SMARCAL1, IGF2BP1, SEMA6C, ZBTB16, PRUNE1
Column: Table8.XLSX-SP42_vs_LP42_Up-Targets
Caption: Click here for additional data file

Genes (53): SNAP23, UGT1A4, RNF41, CEACAM16, UCK1, RAPGEF1, UGT1A9, AANAT, CNPY2, POMT1, CYGB, NECTIN2, GGNBP2, MXRA7, UGT1A3, KIF1A, NABP2, MYO19, STARD9, SLC39A5, APOE, GPR35, ANKRD52, ZC3H10, BCAM, COQ10A, SMARCC2, TOMM40, ANKMY1, UGT1A6, UGT1A1, LRRC57, ESYT1, PRRC2B, BCL3, ST6GALNAC2, APOC2, RHBDF2, CBLC, ST6GALNAC1, PA2G4, CLPTM1, MYL6B, ERBB3, PIGW, MYL6, CS, DHRS11, CAPN10, APOC4, ZNF106, HAUS2, MRM1
Column: Table8.XLSX-SP42_vs_LP42_Down-Targets
Caption: Click here for additional data file

Genes (45): GPT, SETDB1, LYSMD1, MB, PPP1R16A, CPLANE2, ODF2, MINDY1, COQ4, MYO5B, VPS72, SRCIN1, BTLA, FBXO42, CERCAM, ANXA9, GABPB2, URM1, GLE1, SOCS7, CCDC80, SLC27A4, SWI5, RBFOX2, TRUB2, EPHA2, CDC42SE1, BNIPL, ARHGEF19, CERS2, ATG3, PIP5K1A, TLK2, GPR179, SEMA6C, TMOD4, METTL2A, SLC35A5, PRUNE1, SPTAN1, TIPE2, MRPL45, ACAA2, ARHGAP23, EFCAB3
Column: Table8.XLSX-SP42_vs_SP_LP3_Up-Targets
Caption: Click here for additional data file

Genes (8): ARHGAP35, NPAS1, SAE1, APAF1, SLC25A3, TMPO, IKBIP, ZC3H4
Column: Table8.XLSX-SP42_vs_SP_LP3_Down-Targets
Caption: Click here for additional data file

Genes (39): ATL3, UGT1A9, FGF21, UGT1A1, NUCB1, PLEKHA4, PCYOX1L, HAAO, RHOB, ARHGAP32, MAMSTR, DHDH, FUT1, RTN3, HSD17B14, KCNJ5, ARHGEF37, PPP1R15A, IZUMO1, BCAT2, GRIN2B, TULP2, NPPC, IL17B, UGT1A6, OSBP2, CSNK1A1, RCOR2, MORC2, RASIP1, MTA3, UGT1A3, UGT1A4, INPP5J, PUM2, SMARCAL1, OXER1, SMTN, OTOS
Column: Table8.XLSX-SP42_vs_SP_LP7_Up-Targets
Caption: Click here for additional data file

Genes (65): IFT81, ABHD17C, CDCA4, PEX12, MED22, FCRL3, ANGPTL4, INF2, BTBD6, ZNF891, RGS1, GRIN2B, AKT1, SIVA1, GPR132, BRF1, NEK10, TH, KXD1, SLFN11, KLHL26, SSBP4, CHEK1, EGFL7, AP2B1, ELL, SRC, CRLF1, EI24, SLFN14, ACRV1, NPPC, UBA52, IGF2, BLCAP, KANK3, HNRNPM, CD320, MBD3L1, GTPBP6, PPP1R16A, GPT, PLCXD1, FKBP8, ADSS1, AHNAK2, NDUFA7, NNAT, RGS13, STT3A, ATP2A2, SURF6, ISYNA1, FCRL4, FEZ1, AGBL4, ANO10, RAB11B, ABO, MESD, CERS4, AGPAT2, ANHX, TMEM59L, CEMIP
Column: Table8.XLSX-SP42_vs_SP_LP7_Down-Targets
Caption: Click here for additional data file

Genes (35): RAPGEF1, POFUT4, AVPI1, NELFA, NPPC, MYOZ1, DCDC2C, MARVELD1, DDX27, ZSWIM8, HOGA1, GNAI1, MORN4, NDST2, ASPNAT, POMT1, FOXB1, SFRP5, KCNB1, SYNPO2L, CAMK2G, POLN, SEC24C, PI4K2A, PRRC2B, USP54, UCK1, STAU1, STOM, KLHL6, NSD2, GSN, ZFYVE27, CHCHD1, COG6
Column: Table8.XLSX-SP42_vs_SP_LP15_Up-Targets
Caption: Click here for additional data file

Genes (46): PDIK1L, CDC20, KLHL20, UBXN11, ZBTB37, CENPL, CCR3, CEP85, ZNF593, DARS2, EBNA1BP2, RC3H1, AKIP1, DCP1A, ELOVL1, BABAM2, RFT1, KCNAB1, CNKSR1, SERPINC1, FAM110D, MESD, FOSL2, CEMIP, FAM131C, CATSPER4, PLB1, TMEM9B, SCMH1, PRKCD, CDC42BPB, SH3BGRL3, LMNB1, EHHADH, TKT, ABHD17C, TNFAIP2, TIE1, OPHN1, MPL, TMEM125, EXOC3L4, CFAP57, ZNF331, ASCL3, DENND2B
Column: Table8.XLSX-SP42_vs_SP_LP15_Down-Targets
Caption: Click here for additional data file

Genes (75): BSCL2, ARMCX2, UGT1A1, ZNFX1, TIPARP, TMPRSS9, PCGF6, ARMCX1, INA, ARPC1B, PRELID3B, TTC9C, PTCD1, LEKR1, CTSZ, UGT1A3, ABO, TUT1, HNRNPUL2, GANAB, ENPP2, TMEM223, DDX27, ZBTB3, UGT1A6, UBXN1, ARMCX3, LBHD1, TAF5, INTS5, DIRAS1, UGT1A9, OTOS, COG6, TMEM179B, PDAP1, B3GAT3, EML3, SLC39A3, STAU1, EGFL7, MTA2, ZKSCAN5, SLC10A5, TAF6L, GADD45B, POLR2G, CALHM2, THOP1, ZNF394, ZNF789, IMPA1, NXF1, LDLRAD3, PRR5L, CSKMT, UGT1A4, AGPAT2, STX5, TUBB1, CALHM3, CALHM1, PDCD11, ATP5MF, COMMD9, NEURL1, LMNB2, ARPC1A, GRM7, ZFAND1, CPSF4, ROM1, NELFCD, KCNB1, SGTA
Column: Table8.XLSX-SP42_vs_SP_LP21_Up-Targets
Caption: Click here for additional data file

Genes (47): CLUH, METTL16, GDI1, IGFN1, FLNA, LAGE3, PLB1, ADIPOR1, KIAA0753, IGF2, SLC8A1, NPPC, UCK1, FBXO39, TH, RNF32, ATP6AP1, POMT1, SLC13A5, FOSL2, XAF1, PLXNA3, FAM50A, MESD, PRRC2B, EMD, POU3F3, WDR75, MED31, FAM3A, UBL4A, PAFAH1B1, ABHD17C, RABIF, G6PD, KLHL12, CEMIP, BABAM2, SLC10A3, MRPS9, DNASE1L1, RAPGEF1, RPL10, PKP1, TXNDC17, LMBR1, IKBKG
Column: Table8.XLSX-SP42_vs_SP_LP21_Down-Targets
Caption: Click here for additional data file

Genes (157): MALL, UGT1A6, SUFU, NELFCD, MTA2, TMEM80, PNPLA2, TRABD, ARPC1B, ZNFX1, TREX1, AANAT, CCDC51, TUBB1, TSPAN31, STAU1, KRTAP5-4, DDX27, UGT1A3, CCDC80, STX5, PDAP1, HAND1, PLXNB1, CALHM1, NELFA, CTSZ, CEND1, GABPB2, EEF1AKMT3, TMEM179B, ARL3, PRUNE1, RGS22, RPLP2, PHIP, BSCL2, KCNB1, AGAP2, TMEM223, OTOS, PDCD11, PCGF6, ARMCX3, AGPAT2, ZBTB3, CD81, CALHM3, INA, MINDY1, ASPNAT, COL7A1, TRIM8, TSSC4, IL11, INTS5, SEC23B, ARMCX2, B3GAT3, EGFL7, VPS13B, SEC14L1, DTD1, NSD2, SFXN2, ANO5, DUSP8, ANXA9, TTC9C, GALNT10, RBBP9, PPP6R2, POLR3F, CSKMT, BNIPL, SLC17A6, ARPC1A, METTL1, UGT1A1, IRAK1BP1, RHBDF2, TMOD4, PIGL, ST6GALNAC1, CD151, BUB1, SEMA6C, PLXNB2, MOV10L1, AVIL, DENND6B, GATD1, SLC35A5, HDAC10, SLC25A22, ZKSCAN5, UCN2, PIP5K1A, CPSF4, UGT1A4, CYGB, MXRA7, PFKFB4, EML3, ATG3, CDK4, SETDB1, TAF5, FBXW12, ABO, ATP5MF, ROM1, CENPV, SHISA5, TALDO1, NPHP1, PRELID3B, VPS72, ST6GALNAC2, UBXN1, TSPAN32, HNRNPUL2, UBB, UGT1A9, CDC42SE1, PTCD1, NXF1, DZANK1, WDR11, MAPK12, PANX2, ZNF789, BTLA, GANAB, OS9, EPS8L2, KCNQ1, POLR2G, POLN, NEURL1, LYSMD1, ARMCX1, CTDSP2, LRRC75A, CERS2, ZNF394, CALHM2, TRPV2, TUT1, TAF6L, TSFM, LBHD1, NEK10, ZNF287, ATRIP, TIPE2, TUBGCP6
Column: Table8.XLSX-SP42_vs_SP_LP42_Up-Targets
Caption: Click here for additional data file

Genes (73): NABP2, PACSIN3, EHBP1L1, CEMIP, BRSK1, SHISA7, SSC5D, ACP2, SMARCC2, ZNRD2, SBK3, COQ10A, MESD, NPPC, MYL6, PLB1, MYL6B, IGF2, ANKRD52, DDB2, ANHX, TMEM238, STAT2, LTBP3, BABAM2, IL23A, CS, RAPGEF1, SLC8A1, SCYL1, AGBL4, EXOC3L4, PAN2, ZWINT, SPI1, ARFGAP2, CNPY2, FRMD8, NR1H3, ABHD17C, CDC42BPB, KCNK7, SLC39A5, FAM89B, PHIP, ISOC2, ZNF628, TMEM190, MBD3L1, SBK2, UCK1, MADD, LMBR1, MAP3K11, GARIN5B, KMT5C, POMT1, TNFAIP2, SLC25A45, MYBPC3, RPL28, PRRC2B, IRAK1BP1, FOSL2, TMEM150B, ZNF891, UBE2S, APOF, ESYT1, RNF41, RNF32, TH, KCNAB1
Column: Table8.XLSX-SP42_vs_SP_LP42_Down-Targets
Caption: Click here for additional data file

Paper: PMC9036065
